Paper: PMC8236719
Gene lists read by software from the paper's tables and supplementary files (Rummagene). Names were converted to human gene symbols, whatever the organism studied; row order is not kept.

Column: fphys-12-669238.nxml--Gene_name; Table_1.docx-0-Gene_Name
Caption: Primer information for genes chosen for confirmation of expression using RT-PCR are shown in **Table 1**  Primer information for genes chosen for confirmation of expression using RT-PCRPepT1SGLT1GLUT2FABP1FABP2FABP4GAPDH
Genes (6): FABP2 FABP4 FABP1 SLC5A1 GAPDH SLC2A2
